Paper: PMC8979447
Gene lists read by software from the paper's tables and supplementary files (Rummagene). Names were converted to human gene symbols, whatever the organism studied; row order is not kept.

Column: pone.0265151.s003.docx-0-Solution; pone.0265151.s010.docx-0-Solution
Caption: following model adoption. The optimal adopted solution was determined by evaluating standard fit statistics (**S1**)  Latent Class Analysis model fit statistics of sleep phenotypes.Models are adjusted for survey design and subpopulated on HCHS/SOL individuals ages 45+ and with AHI ≥5. Unweighted N = 3,545.(DOCX)  Click here for additional data file
Genes (6): C2 C3 C4A C5 C6 C7

Column: pone.0265151.s010.docx-1-Solution
Caption: individuals with AHI<5. The fit statistics for the sensitivity LCA models are presented in **S8/S8a Table**  Latent class analysis model fit statistics.Models are adjusted for survey design and subpopulated on HCHS/SOL individuals ages 45+. a. Latent class analysis model fit statistics. Models are not adjusted for survey design and subpopulated on HCHS/SOL individuals ages 45+. Unweighted N = 9,617.(DOCX)  Click here for additional data file
Genes (5): C2 C3 C4A C5 C6
